Paper: PMC7852531
Gene lists read by software from the paper's tables and supplementary files (Rummagene). Names were converted to human gene symbols, whatever the organism studied; row order is not kept.

Column: 41416_2020_Article_1113.nxml--Gene_Name
Caption: extracted using ethanol precipitation. The RNA quality and quantity were confirmed using the NanoDrop ND-**1**  Oligonucleotides used for RT-PCRβ-ACTINRPL11SLC1A4SLC1A5SLC7A5SLC38A1SLC38A2
Genes (6): RPL11, SLC1A4, SLC1A5, SLC38A1, SLC38A2, SLC7A5
